Paper: PMC9867712
Source: Rummagene, which extracts columns of genes from supplementary tables. Genes are given as human symbols even where the study used another organism, and not in the table's order.

Column: 41398_2023_2317_MOESM1_ESM.docx-0-Gene_name
Caption: Pathway Analysis software (http://www.ingenuity.com), a frequently updated database for genetic pathway analysis. Supplemental tables **S1**  Supplemental material
Genes (45): ABAT, ALDH5A1, CALM1, CALML5, DLG4, GAD1, GAD2, GLS, GLUD1, GLUD2, GLUL, GNB1, GNB1L, GNG10, GNG11, GNG13, GNG3, GNG5, GNG7, GOT1L1, GOT2, GRIA2, GRIA4, GRID1, GRIK1, GRIK3, GRIN1, GRIN2C, GRIN2D, GRIN3B, GRINA, GRIP1, GRM6, HOMER1, HOMER2, HOMER3, SLC17A1, SLC17A2, SLC1A1, SLC1A2, SLC1A3, SLC1A6, SLC1A7, SLC38A1, SUCLG2

Column: 41398_2023_2317_MOESM1_ESM.docx-1-Gene_name
Caption: Pathway Analysis software (http://www.ingenuity.com), a frequently updated database for genetic pathway analysis. Supplemental tables **S1**  Supplemental material
Genes (86): ABAT, ADCY10, ADCY3, ADCY4, ADCY5, ADCY6, ALDH5A1, AP1B1, AP1G2, AP2A1, AP2A2, AP2M1, AP2S1, CACNA1A, CACNA1B, CACNA1I, CACNA1S, CACNA2D1, CACNA2D3, CACNA2D4, CACNB1, CACNB3, CACNG1, CACNG4, CACNG5, CACNG6, CACNG7, CACNG8, CATSPER1, CATSPER2, CATSPER3, CATSPER4, DNM1, GABARAP, GABBR2, GABRA1, GABRA4, GABRA6, GABRB2, GABRG2, GABRG3, GABRP, GABRR1, GABRR2, GABRR3, GAD1, GAD2, GNA11, GNA12, GNA13, GNA15, GNAI1, GNAI3, GNAQ, GNAS, GNAT1, GNAT2, GNAZ, GNB1, GNB1L, GNG10, GNG11, GNG13, GNG3, GNG5, GNG7, GPHN, GPR37, KCNH2, KCNN1, KCNN4, KCNQ2, KCNQ3, NSF, OPN1SW, RPS27A, SLC32A1, SLC6A1, SLC6A11, SLC6A12, SLC6A13, UBA52, UBB, UBC, UBD, UBQLN1
